Source: Rummagene, which extracts columns of genes from supplementary tables. Genes are given as human symbols even where the study used another organism, and not in the table's order.

Genes (7): ACKR2 CENPX DIO2 DIO3 MAB21L3 UBA7 USE1
Column: fpubh-08-571514.nxml--Number
Caption: from 7 different provinces and cities in China. Their general information is shown in **Table 2**  General information of the interviewees (n = 12)D1D2D3D4D5D6D7D8D9D10D11D12

Paper: PMC7641619
